Paper: PMC8653529
Gene lists read by software from the paper's tables and supplementary files (Rummagene). Names were converted to human gene symbols, whatever the organism studied; row order is not kept.

Column: 12894_2021_934_MOESM6_ESM.xlsx-Sheet0-ID_1; 12894_2021_934_MOESM6_ESM.xlsx-Sheet1-ID_1
Caption: We identified **6**  Additional file 6. List of the mRNA targets of 62 miRNAs, abundant and regulated in BPS
Genes (253): GCSAM GAS6 C9orf72 FAM169A C12orf57 SLC1A3 NIPAL2 EXOSC5 RPL37 MT1E RP9 TSPAN4 SLC26A2 ANGPT1 MED27 INAFM1 IFITM2 AP1AR SERINC5 CCN5 FAM13C ADA HLA-DRB5 CSDC2 EML6 ADAMTS1 FUZ PLEKHA4 GLDC COL22A1 COL19A1 CACNA1D RNF24 TNFSF15 WNK2 HAPLN1 ABTB1 CORO6 SOX10 RPS16 CRIP2 TFCP2L1 NNAT WDFY4 ADGRG6 SLC38A1 AP2S1 CXCL10 RRAS CLCN3 WNT5B NHLRC3 JAK2 APLNR SNRPD2 TGFB1I1 GSN PTPRR KCNH2 KLHL8 MECOM FBXW9 POMZP3 NTM RPS6KA6 SFRP4 KALRN TSSC4 IER5L HS3ST5 CDPF1 EHF ZNF671 SNAPC2 CCL2 ARL15 YDJC KCNJ8 RIMS2 PMM1 GGT5 HMGCR CCSER1 MFAP5 AGR3 PSAT1 SCIN TIPE3 CLCN4 ZBTB10 LMO7 RPL38 CD69 TBX5 VGLL3 MAF1 PTMS GFRA3 PPP1R12C NRXN2 USP53 KCNK3 RBM42 KPNA5 VIM PLEKHH1 REEP1 DDIT4L CD2AP FAM20C ZDHHC2 MT2A B3GAT1 EOGT ATP7A STAT1 VAT1L S100B SGPP2 REX1BD PSD ATP11C ZNF438 MAL SQLE CBLN2 ZNHIT1 POLD4 CCN2 RPS15A RPS4X PIN1 PPM1H WFS1 HAND2 ANAPC11 SGK2 PSCA SIX5 SACK1A SCUBE3 PDLIM2 HYAL1 KDM8 MFAP3L THBS2 CYP1B1 DSG2 UBXN1 ANKIB1 TPPP SPOCK3 TM6SF1 NUPR1 CAMK2A MEIS3 SMAD5 KRT24 HMGCS1 ITGA2 FKBP8 MSRB2 UGT1A6 COBLL1 POU2AF3 PRIMA1 TMEM154 NDNF SLC2A4 ENTPD5 RBFOX3 OSR1 COL6A2 MBD3 MAP1A SLC9A7 GRK5 CDKN1C CDC50B CCN1 LCOR PCOLCE2 CPNE8 GFPT2 SCML1 RNH1 NFKBIZ GAS1 HSPB6 PGAP1 MYL6 NEK4 CTU2 PDLIM7 PAG1 CRIM1 MXD3 CDS1 BAD ECHDC3 CLEC11A NCALD HLA-DQA1 ZDHHC23 CCS PALM TMSB10 SCAMP1 LMBRD2 TWIST1 ADM PLEKHA1 HACD2 ARFGEF1 PLAG1 FZD6 FKBP2 TRMT112 THAP8 COL4A2 SOX12 COBL SLC5A3 DPY19L4 NKD1 TRPC3 TRMT61A CHCHD10 CYP4F3 CXCL9 AFF4 HSPB2 ITGA8 LYVE1 MEDAG ABHD17A PI4K2B EIF2AK3 DDIT3 RGCC TCF7L1 JOSD2 NCOA7 HAAO LRRC61 ARL2 HOMER1 ZBTB44 CSPG4 DGCR6L APOLD1 ZKSCAN1 STAG2

Column: 12894_2021_934_MOESM6_ESM.xlsx-Sheet0-Symbol_1; 12894_2021_934_MOESM6_ESM.xlsx-Sheet1-Symbol
Caption: We identified **6**  Additional file 6. List of the mRNA targets of 62 miRNAs, abundant and regulated in BPS
Genes (254): TRMT112 APOLD1 PSAT1 MEDAG SLC1A3 GGT5 FKBP8 ZNHIT1 SACK1A TSPAN4 KCNK3 COL4A2 KRT24 LMBRD2 TPPP VAT1L TBX5 ITGA2 HAND2 GAS1 MYL6 HLA-DRB5 CCS CAMK2A CPNE8 ADGRE5 RBFOX3 DSG2 EIF2AK3 HMGCS1 DDIT4L PSD CDC50B NTM TNFSF15 CACNA1D PI4K2B MAL YDJC GLDC CCSER1 HAPLN1 PMM1 MED27 MFAP3L NEK4 DGCR6L CBLN2 SNAPC2 COBLL1 ADA THBS2 HLA-DQA1 SLC2A4 PLEKHH1 SCUBE3 JOSD2 EXOSC5 AP1AR RNF24 COL19A1 CORO6 HACD2 ECHDC3 PSCA MAP1A USP53 SMAD5 MSRB2 ENTPD5 COL6A2 RIMS2 PALM CD2AP SGK2 INAFM1 SOX12 RPL38 SLC5A3 CCN2 NCOA7 POLD4 FAM13C LMO7 NKD1 CD69 FAM20C RBM42 PGAP1 PPM1H SCML1 SCAMP1 DPY19L4 AFF4 CYP4F3 WFS1 NNAT PDLIM2 ZKSCAN1 SQLE TIPE3 SLC9A7 OSR1 TSSC4 THAP8 HSPB2 SOX10 GCSAM CCN1 CDS1 PTMS BAD SLC38A1 GFPT2 TWIST1 PRIMA1 PAG1 MECOM TCF7L1 ZDHHC2 POU2AF3 CLCN4 TGFB1I1 PDLIM7 HSPB6 WNK2 B3GAT1 CSPG4 CCN5 EHF CTU2 NRXN2 HS3ST5 EOGT FZD6 STAG2 REEP1 TRMT61A COL22A1 SGPP2 STAT1 SIX5 RGCC WNT5B SFRP4 PPP1R12C MXD3 ZNF438 PCOLCE2 NFKBIZ MFAP5 AP2S1 RPL37 RPS16 COBL JAK2 IFITM2 ZDHHC23 ARL15 IER5L PLEKHA4 NIPAL2 RP9 RRAS PLAG1 VIM PLEKHA1 POMZP3 SNRPD2 ARFGEF1 SLC26A2 GSN DDIT3 CHCHD10 SERINC5 LRRC61 MAF1 RPS6KA6 SCIN ZBTB10 FAM169A MT2A HYAL1 ZBTB44 ATP11C RNH1 KLHL8 MT1E CXCL9 HOMER1 RPS4X ATP7A KCNH2 CYP1B1 LCOR CRYBG1 CDKN1C TRPC3 ADM ABTB1 ITGA8 APLNR RPS15A HAAO NDNF FUZ CLEC11A WDFY4 NCALD FBXW9 ARL2 ADAMTS1 TM6SF1 PIN1 CLCN3 NHLRC3 MBD3 REX1BD C12orf57 HMGCR AGR3 MEIS3 GFRA3 CDPF1 ANAPC11 FKBP2 GRK5 KCNJ8 KDM8 NUPR1 UGT1A6 EML6 S100B ABHD17A C9orf72 CCL2 CRIM1 CRIP2 KALRN TFCP2L1 KPNA5 ANGPT1 CXCL10 VGLL3 TMEM154 GAS6 LYVE1 CSDC2 ANKIB1 ZNF671 PTPRR ADGRG6 SPOCK3 UBXN1

Column: 12894_2021_934_MOESM2_ESM.xlsx-Sheet1-gene_id
Caption: Differentially expressed genes (DEGs, mRNAs and miRNAs) were determined in BPS group using DESeq**2**  Additional file 2. List of differentially expressed genes with p-value<0.05, absolute log2 fold change>0.5 and mean of read counts>50 reads
Genes (780): SEL1L3 CACNA1D CCSER1 DOCK8 GAS2L1 ZKSCAN1 MRPL23 P2RX1 SGF29 PQBP1 FKBP8 ZNRD2 SCUBE3 PPP1R9A RGS16 NDUFB7 FLYWCH2 FAT1 NFASC TIMP1 LPGAT1 NBPF1 TSPO ZNF671 N4BP2 COX14 NWD1 TPPP SNAPC2 ZNHIT1 FKBP2 COL6A1 GALK1 ECHDC3 CALHM2 VIM UBALD1 RNF128 ANGPT1 SLC38A1 RABAC1 ERN2 LIFR RNPC3 HSPB7 FNDC4 H1-10 MT2A MED27 HOMER1 CYP1B1 TPSAB1 MYL6 APLNR DIRAS1 C1orf54 MSMO1 RPS19 CNGA1 MCRIP1 KCNIP3 NHLRC3 SNTA1 RAMP3 ASPN CEP290 ANGPTL7 HSPB6 CYFIP2 ARHGEF25 NDUFB10 PELI3 AFF4 ABCC4 AIP JUNB KCNJ8 RPL24 FSIP2 ATP8B1 FADS3 RENBP MSX1 RNASE1 BOLA1 GAREM2 ARFGEF1 KDM8 MORC3 EFEMP2 PRIMA1 DAPK3 RPS15 ECI1 BANK1 PYGM INAFM1 MSRB1 PDLIM2 REEP2 WWC2 C19orf25 MOB2 FAM174C SCML1 RNH1 ENKD1 C1orf50 MMP23B CITED4 GGT1 MGP RPS7 SSBP4 AK1 RPS4X NLGN4Y CHI3L2 SPSB3 LIMS2 ATP10D KCNK3 ZNF107 MAOB ETFB HAPLN1 SIX5 NTHL1 RPL27 CXCL10 ZNF205 HSF4 PNMA8B RPL10A PLEKHA4 CORO6 FAM13C TUT7 LENG1 RADX DPEP2 ZP3 FBXW5 SSC5D NELL2 NME3 ZNF438 MIB2 ABCG2 C11orf96 ZNF486 LTC4S ZSCAN18 CPNE8 RPL13 MRPL38 COPZ2 CDPF1 DACT3 GYPC HLA-DRB5 POLR2F PDLIM4 FBXL15 MSI2 THBS3 SDHAF1 PMVK GADD45B FBLN2 ADM ARG2 COPE NOC4L PDLIM3 ESS2 MOSPD3 CELSR1 CD69 EEF1D GCSAM CFAP44 SQLE MAP2K2 SOX10 DDX60L CD2AP BMP3 PLAG1 HHIP SGK2 KCNH2 TPGS1 SLC16A7 NOSIP CD248 EVA1B GEMIN8 CBLN2 HSPB1 METTL26 WNT5B HMGCR LRRC61 ARAP2 POP7 TNFSF15 RBP1 DNALI1 METRN HMGCS1 YDJC GFRA3 RBFOX3 DMXL1 TRIR ABCA5 SELENBP1 KRT24 PDLIM7 FMNL2 CRIM1 SDR42E1 MYL9 CSPG4 FAM76B FAM50B HTRA3 ADAMTSL4 LGALS1 STAT1 NMB ENTPD5 TIMM13 LYVE1 PRSS53 ZNF358 UBL5 HMG20B USP53 CLCN3 SNRPD2 CCN2 HOOK1 XPR1 CLHC1 RPL37 SIRAL2 TSSC4 HYAL1 IGFBP6 DNPH1 RRAS CZIB GAS1 ZNF808 AP2S1 ABHD17A TBC1D4 TCF7L1 CDKN1C POLR2I PLEKHA1 MFAP3L ABHD8 PSD TWIST1 RASGRP2 RBM42 NAA38 RPS21 EHF S100A13 LIPH RRAD PHYHIP HES4 LCOR RBBP8NL CHD9 KALRN RGS10 SEMA3B TRMT61A RPS9 CLCN4 PKHD1 NAA10 MSRB2 CST3 ITPK1 SHARPIN MRPL21 GPSM1 FOLR2 ZBTB10 LPCAT2 FAM50A SSTR1 PSCA NDNF IRF2BP1 TRHDE MICOS13 GGT5 NUPR1 FAM20C ZDHHC23 GAS6 TGFB1I1 DDAH2 CDC50B GRK5 KPNA5 UBXN1 ZNF91 ADA FTH1 OSR1 IER3 F10 PHTF2 ITGA8 SACK1B MRE11 ARL2 TCEA2 CCN5 COL6A2 LTK RFX2 H2AX RPS15A STAG2 IER5L ADRM1 ANG HLA-DQA1 VPS13A KLHL8 ARHGEF4 SIVA1 PTPRR ZDHHC2 GADD45G CYP4F3 PKIG RGS11 PTMS C16orf86 TRIM47 EMILIN2 CFD ZBTB21 RPS16 SHISA6 HSPB2 RPL36 NBPF10 FBXW9 TFCP2L1 ARFRP1 EML6 MGMT RARRES2 MRGPRF NCOA7 JOSD2 AGR3 MECOM SGPP2 ELOB DYSF DDIT3 TSR3 SMIM29 FAM169A DEPP1 HAAO PHGDH BLOC1S1 PSAT1 NAT14 ATP13A3 ANKRD35 MXD3 MACROD1 PGAP1 ZNF440 POLR2J POU5F1 RRM2B AURKAIP1 ADGRG6 LYL1 ATP7A PCOLCE2 CD81 LRFN4 ANGPTL1 PLEKHH1 COPS9 RTN2 USE1 PRSS23 DGCR6L SOD3 COL4A2 GFPT2 NDUFS7 CNTN3 CHMP6 GATA5 FBXO32 ZNF865 ABO SCAND1 MZT2B ZNF524 COBLL1 LOC728392 TRMT112 RPLP2 PSRC1 SFRP4 ZRSR2 ARFGEF3 PI4K2B SPHK1 IFI27L2 HIVEP3 THAP8 MRPS26 ABTB1 FAM181B SGCG ZNF503 HLA-DRB1 DDIT4L ANO1 EMID1 ZNF580 CD320 RASL11A COBL PLP2 RPS6KA6 ZNF414 GPER1 FTL CAMK2A TOR2A SPEG UGT1A6 UGGT2 BEND5 ZNF688 CRELD1 C1QL1 RPL18 CECR2 GSDMD FAU PLTP EDF1 SLC5A3 FUZ ADCY1 GLDC WDFY4 HS1BP3 CILP NEK4 B3GAT1 RIMS2 LMO7 CRIP2 ASB2 CCL21 NCALD CADM3 PRRX2 SLC26A2 SACK1A LMF1 SLC19A2 LRP3 EXD3 GAD1 RP9 CRIP1 PALM DPY19L4 CLDN5 ZNF787 GNG7 DDI2 NDUFA3 MAP1LC3A SLC38A2 ANKIB1 NENF NME4 RGS2 RNASEH2C SLC6A9 CCS PREX2 DSG2 DUSP23 MZT2A TSHZ2 TMEM154 CCL2 MAP1A APOLD1 DOHH SKIL SLC39A6 RBM38 HS3ST6 CLTB ATP6V0E2 NDUFS8 MRPL54 PPP1R15B CAPS COL9A3 C1QTNF2 TRAPPC5 TPSB2 DDT SMAD5 COLEC11 SLC2A4 CHMP2A SMG1 FAM89B CLPP ARL6IP4 HOMER3 FCGRT COX7A1 PIN1 MIIP MRPL53 SLC25A40 CBR3 ADISSP NDUFAF8 EDA2R CAVIN3 BRMS1 OXR1 PRPH PPDPF FAT2 COL22A1 MTLN TM6SF1 KCNQ4 MYG1 HAND2 NPDC1 FCGR2B CCDC124 LYST EIF2AK3 TENM3 KCNMB4 THBS2 TBX5 MAGI1 EIF3G BCL7C DPM3 SMTN FDX2 ASAP1 GSN PAG1 DNLZ CALCRL REX1BD MFAP5 LRBA PYCARD ZNF835 NR1H2 SLC1A3 HACD2 CCN1 NFKBIL1 TMSB10 ARFGEF2 VKORC1 TSLIG3C VAT1L DBP ZDHHC13 DENND4C LACC1 THOP1 CCDC85B SPOCK3 RPL28 MPND PTDSS2 AP1AR ISLR ERAP1 MRM3 NKD1 RNF24 POLD4 VGLL3 MARCO VEGFB PLAC9 PLAAT3 SELENOM IFITM2 GADD45GIP1 TSPAN4 NRXN2 NIPAL2 POLR2L ARHGAP15 ID3 MAF1 PILRA ISOC2 PPM1H SPATA18 PPP1R12C SERGEF PTPN13 CDS1 MBD3 NOL3 IGFBP4 IER2 WRAP53 JPH2 E4F1 SMOX PTTG1 PLEKHB1 TLE5 MRPL41 NAALADL2 ZBTB44 EOGT CCDC136 EMP3 COL18A1 TACR3 BAD JAK2 FXYD6 DPP7 SNX21 ANAPC11 NAALADL1 TEDC1 CLEC11A WFS1 ABCB1 STUB1 ALKBH7 MEDAG MEIS3 INPP4B ADAMTS1 MICAL1 PLPPR4 RPL35 HSPBP1 DRAP1 APBB1 LGI4 FXYD1 EXOSC5 VWA1 MPG SERINC5 IFI6 MRPL55 RAMP1 ARL15 ZNF737 DHRS4 TIPE3 ITGA2 COL19A1 WDR83OS SLC9A7 S1PR4 ZNF232 TNFSF12 CYTL1 CSDC2 CXCL9 NFKBIZ VIT CHCHD10 NNAT CTU2 MANEA S100A4 C9orf72 NTMT1 BLVRB CKB HS3ST5 ATP5F1D NTM ATP11C POU2AF3 TPPP3 VWA2 ZDHHC12 RPL29 MET AVPR2 RPS19BP1 ECM1 GUK1 A4GALT GALNT3 SOX12 CTSL MAL MT1E FHL3 C12orf57 TRPC3 SURF1 MRPL36 SCAMP1 ZNF784 SGCA REEP1 NDUFA11 P2RX2 HCFC1R1 DMPK POMZP3 CUTA ZNF444 ETNK1 ZNF658 SAC3D1 BIN1 LMBRD2 RPL38 FZD6 RCN3 WNK2 SLC22A17 AGPAT2 GLI4 RPLP1 PLCD4 CLEC3B SCIN OCEL1 PMM1 RGCC YPEL3 METRNL RPL18A RCAN3 OLFML2B S100B ZNF428 PCOLCE PTPRQ SC5D NOP53

Column: 12894_2021_934_MOESM3_ESM.xlsx-Sheet1-Molecules
Caption: Using IPA, **3**  Additional file 3. List of significant Ingenuity Canonical Pathways
Genes (24): CCL2 CXCL10 MAOB ADCY1 COL18A1 HMGCR AK1 ATP5F1D ARG2 POLR2F GNG7 PTDSS2 GADD45B JAK2 ABCB1 DDIT3 APLNR EIF3G GGT1 MSMO1 BAD FZD6 DPEP2 BMP3

Column: 12894_2021_934_MOESM3_ESM.xlsx-Sheet1-Unnamed_5
Caption: Using IPA, **3**  Additional file 3. List of significant Ingenuity Canonical Pathways
Genes (25): SC5D BAD CCL21 CCN2 ATP5F1D LIFR JAK2 CXCL9 POLR2I CCN1 NME3 COX7A1 EIF2AK3 SMOX FZD6 MAP2K2 COL19A1 GADD45G CXCL10 HMGCS1 GGT1 GGT5 FAU AIP HOMER1

Column: 12894_2021_934_MOESM3_ESM.xlsx-Sheet1-Unnamed_6
Caption: Using IPA, **3**  Additional file 3. List of significant Ingenuity Canonical Pathways
Genes (22): MSMO1 GGT5 NME4 MT2A CCN2 NDUFA11 SPHK1 JAK2 HOMER3 DDIT3 CAMK2A MAOB POLR2J GADD45B RPS15 ITGA2 COL22A1 EIF3G H2AX MAP2K2 SQLE LIFR

Column: 12894_2021_934_MOESM3_ESM.xlsx-Sheet1-Unnamed_7
Caption: Using IPA, **3**  Additional file 3. List of significant Ingenuity Canonical Pathways
Genes (19): POLR2L COL4A2 NDUFA11 RPS15A RRAS SC5D MAP2K2 COL18A1 MRE11 LIFR GADD45G CYP1B1 IGFBP4 RRM2B LTC4S NDUFA3 SLC1A3 RPS6KA6 FAU

Column: 12894_2021_934_MOESM3_ESM.xlsx-Sheet1-Unnamed_8
Caption: Using IPA, **3**  Additional file 3. List of significant Ingenuity Canonical Pathways
Genes (17): IGFBP6 SLC38A1 POLR2F NUPR1 EIF2AK3 NDUFB10 RPS16 COL6A1 MAP2K2 STAT1 SQLE COL19A1 RRAS NDUFA3 POU5F1 H1-10 RPS15

Column: 12894_2021_934_MOESM3_ESM.xlsx-Sheet1-Unnamed_9
Caption: Using IPA, **3**  Additional file 3. List of significant Ingenuity Canonical Pathways
Genes (16): COL22A1 STAT1 RPS15A RPS19 TCF7L1 NDUFB10 NDUFB7 POLR2I FTL POU5F1 MAP1LC3A TIMP1 RPL10A COL6A2 RRAS JAK2

Column: 12894_2021_934_MOESM3_ESM.xlsx-Sheet1-Unnamed_10
Caption: Using IPA, **3**  Additional file 3. List of significant Ingenuity Canonical Pathways
Genes (14): NDUFS7 NDUFB7 NDUFA11 COL9A3 RPL13 RPS21 POLR2J SMAD5 RPS16 MAP2K2 HS3ST5 RRAS COL4A2 TWIST1

Column: 12894_2021_934_MOESM3_ESM.xlsx-Sheet1-Unnamed_11
Caption: Using IPA, **3**  Additional file 3. List of significant Ingenuity Canonical Pathways
Genes (14): POLR2L RASGRP2 RPS19 NDUFA3 HS3ST6 SMAD5 RPL18 NDUFS7 RRAS RPS4X COL6A1 TCF7L1 NDUFS8 VEGFB

Column: 12894_2021_934_MOESM3_ESM.xlsx-Sheet1-Unnamed_12
Caption: Using IPA, **3**  Additional file 3. List of significant Ingenuity Canonical Pathways
Genes (11): RPS21 SURF1 MAOB RPS6KA6 RPL18A NDUFS8 VIM NDUFB10 RRAS TCF7L1 COL6A2

Column: 12894_2021_934_MOESM3_ESM.xlsx-Sheet1-Unnamed_13
Caption: Using IPA, **3**  Additional file 3. List of significant Ingenuity Canonical Pathways
Genes (8): WNT5B RPS7 SURF1 COL9A3 RPL24 MAP2K2 NDUFB7 RPS4X

Column: 12894_2021_934_MOESM3_ESM.xlsx-Sheet1-Unnamed_14
Caption: Using IPA, **3**  Additional file 3. List of significant Ingenuity Canonical Pathways
Genes (6): CXCL9 RPS9 MGMT NDUFS7 RPS7 RPL27

Column: 12894_2021_934_MOESM3_ESM.xlsx-Sheet1-Unnamed_15
Caption: Using IPA, **3**  Additional file 3. List of significant Ingenuity Canonical Pathways
Genes (5): IGFBP4 RPL28 NDUFS8 RRAS RPS9

Column: 12894_2021_934_MOESM3_ESM.xlsx-Sheet1-Unnamed_16
Caption: Using IPA, **3**  Additional file 3. List of significant Ingenuity Canonical Pathways
Genes (6): NR1H2 RPL29 VEGFB RRAS SCAND1 MET

Column: 12894_2021_934_MOESM3_ESM.xlsx-Sheet1-WNT5B
Caption: Using IPA, **3**  Additional file 3. List of significant Ingenuity Canonical Pathways
Genes (122): RPS15 SC5D RRAS EIF2AK3 POLR2J ABCB1 GGT1 CXCL10 GGT5 SPHK1 RPL29 EIF3G RPS15A GADD45G MET ADCY1 RPL10A CAMK2A MAOB TCF7L1 COL6A2 LIFR RPLP2 FTL SCAND1 GADD45B RPS6KA6 CCN2 CCN1 ATP5F1D NDUFA3 AIP APLNR COL4A2 TSPO NME3 TIMP1 NDUFB7 NUPR1 RPL28 HMGCR SURF1 CCL21 DPEP2 RPS16 MYL6 RPL37 NDUFS7 SMAD5 COX7A1 POLR2I RRM2B MT2A PTDSS2 LTC4S CXCL9 CCL2 MYL9 BAD SQLE RPS19 RPL24 COL9A3 RPS4X RPL13 RPLP1 IGFBP6 COL22A1 NDUFA11 H2AX RPL35 FZD6 SLC38A1 FAU RPS9 RPL18A SMOX SOD3 MRE11 RASGRP2 BMP3 HMGCS1 NDUFB10 COL18A1 RPL36 NME4 COL6A1 VEGFB ARG2 COL19A1 STAT1 AK1 MAP2K2 MAP1LC3A GNG7 HS3ST6 RPL38 POLR2F H1-10 MSMO1 NR1H2 ITGA2 UGT1A6 TIMM13 HOMER3 RPS21 TWIST1 MGMT VIM POU5F1 NDUFS8 HOMER1 JAK2 RPL27 POLR2L IGFBP4 HS3ST5 RPS7 RPL18 DDIT3 CYP1B1 SLC1A3

Column: 12894_2021_934_MOESM3_ESM.xlsx-Sheet1-RRAS
Caption: Using IPA, **3**  Additional file 3. List of significant Ingenuity Canonical Pathways
Genes (122): SPHK1 STAT1 SQLE MT2A HS3ST6 HS3ST5 SLC38A1 LTC4S COL18A1 NDUFS7 GNG7 NME4 POLR2I RPL10A CAMK2A RPS4X RPL18 HMGCS1 RPS7 COL6A1 CCL2 GADD45G FAU COL4A2 NUPR1 RPS15A IGFBP6 EIF2AK3 RPLP1 SCAND1 RPL38 NR1H2 CCN2 RPL24 RPS6KA6 TIMP1 RPS15 NDUFA3 BAD ABCB1 IGFBP4 RPL37 SURF1 LIFR POLR2J VIM NDUFB10 HOMER1 TSPO SMAD5 RPL36 POU5F1 HMGCR NDUFS8 JAK2 DDIT3 APLNR RPL35 FZD6 COX7A1 RPL28 RPL13 POLR2F MYL6 AK1 SMOX EIF3G MRE11 BMP3 MET NDUFA11 PTDSS2 RPS16 VEGFB ARG2 COL9A3 TIMM13 HOMER3 RPL27 NDUFB7 WNT5B CXCL9 COL19A1 UGT1A6 RPL29 ATP5F1D RPLP2 RPS21 SLC1A3 DPEP2 RRM2B RASGRP2 GGT1 POLR2L RPS9 ITGA2 CCN1 MSMO1 ADCY1 TWIST1 COL6A2 GADD45B MAOB SC5D NME3 RPL18A CYP1B1 MAP1LC3A GGT5 AIP RPS19 CXCL10 MGMT FTL H2AX COL22A1 SOD3 H1-10 MYL9 TCF7L1 MAP2K2 CCL21
